Paper: PMC12386104
Source: Rummagene, which extracts columns of genes from supplementary tables. Genes are given as human symbols even where the study used another organism, and not in the table's order.

Column: genes-16-00987.nxml-Table_3-Gene
Genes (6): ANO5 CAPN3 DYSF FKTN LAMA2 TTN
